Gene lists read by software from the paper's tables and supplementary files (Rummagene). Names were converted to human gene symbols, whatever the organism studied; row order is not kept.

Genes (18): ELF1 EGR1 CTCF SRF YY1 TEAD4 ZBTB33 SP1 RAD21 JUND MAX TCF12 ATF3 USF1 CREB1 CEBPB SIN3A REST
Column: 1471-2164-15-27-S1.docx-0-TF
Caption: We downloaded data on ChIP-seq peaks for 22 transcription factors (in Additional file **1**)  Additional file 1: Supplementary Tables S1-19Cell lines contributing ChIP-seq data for each of the 22 transcription factors  Click here for file

Paper: PMC3903014
